Paper: PMC12669781
Gene lists read by software from the paper's tables and supplementary files (Rummagene). Names were converted to human gene symbols, whatever the organism studied; row order is not kept.

Column: 41467_2025_65631_MOESM13_ESM.xlsx-Supplementary_Data_10-Unnamed_177
Genes (264): GPR173, SDCBP, ADGRL3, DCLK1, NEURL1, MYC, DUSP10, PTPN9, NR2E1, VWC2L, NCAM2, DPP4, WAPL, ZMIZ1, ATF5, CUL3, DISP3, EYA1, SEC24B, RAPGEF2, THOC2, RIDA, NRCAM, TCF4, ZNF521, DAG1, IFI30, BHLHA15, FZD2, NCS1, DMRTA2, DAB2, WNT4, NPR1, CHST11, RAC1, CDKN2C, RNF157, CSMD3, SLC8A3, STXBP1, RAB10, GAP43, HTR2A, ALS2, TSPAN31, PPARG, STK25, CAV3, NFASC, CD109, WDR5, NUPR2, DNAJA2, EGF, ENAH, SLC4A10, SLC35F6, REG1A, TMEM127, FLNA, FUT2, PRX, CTNNB1, SLC39A12, SYT4, PACSIN1, SLIT3, SORL1, MYRF, TNFAIP3, SNW1, MAGI2, ADAM10, ADRA1A, CSPG4, IL4I1, SSTR2, INSR, FBXW7, NR5A2, IL1RAPL1, TP53INP1, CCN2, RORB, PNP, ROR1, PTN, PAX2, ADAM17, C1QL4, MAPK8IP1, RBPMS2, CAPN1, CALR, RNF41, FES, ROBO3, CEBPA, ADGRB3, CHRNA7, HSPA5, ERCC3, SPINK5, ARK2C, PLXNA2, ACSL4, TMEM132E, WNK1, NF1, YWHAZ, PCSK1, CHAC1, LAMA5, PTH1R, SPOCK1, HTR1A, SF3A2, TLR4, ABL1, KANK1, MCOLN3, CHRNA3, CELSR2, AKIRIN2, OLFM1, CDK5, ANK3, CTDSP1, GLUL, BTBD2, RB1CC1, CPEB3, MANF, MAPK14, EFEMP2, AGRN, GPRIN2, FTH1, TIAM2, TRPC4, ITGAV, NOTCH1, KCNQ1, PIM1, KREMEN1, SRC, EEF2K, FAT3, INPPL1, S1PR1, LAMA2, HGS, FERMT2, ATG13, LRIG2, CHRNA10, NDRG4, GALR2, NAV2, TRPC5, KLF15, ATG101, PER2, TFAP4, B4GALT1, SYT17, PIK3CA, SULF1, YAP1, LMTK2, ARSB, NFKBIA, NFIB, IMPACT, MFRP, UGCG, NTRK2, IFRD1, PPP1CC, DUSP1, CRB2, CASP3, BNIP3, VAPA, CRPPA, PRKCA, CNOT6, ITGA4, KLF11, NTM, TCF7L2, UQCRQ, NR1D1, TGFBR3, RPS6KB1, DRD2, SLC23A2, ULK1, NLGN4X, ECE1, AKNA, IQSEC1, SEMA4G, ADCY6, NOG, MLXIPL, ABCA2, RPS6KA5, FGFR4, PARD6B, CRTC1, RIPOR2, RPGRIP1L, PLXNA4, LRTM1, BCL2L1, PBX3, LRP5, PAFAH1B1, RBM38, RREB1, ZNF609, LRP2, CASK, RERG, IGSF10, PRKAR1A, PPP3CA, PURA, GHSR, DNMT3A, NMBR, HPRT1, RYK, LGMN, MSTN, FUT1, NDFIP1, SYF2, KIF1A, MAPK1, HPGDS, APLP1, EHD1, PKD2, MMP2, XDH, KDM2B, DLG1, LRP1, NPHP4, DLX1, ANKRD27, LGR6, GRN, DAB2IP, UBE2A, NPTN, CLEC4G, SCYL2, BAIAP2, SHC1, PMP22
